Paper: PMC12712890 (part 2 of 2)
Source: Rummagene, which extracts columns of genes from supplementary tables. Genes are given as human symbols even where the study used another organism, and not in the table's order.

Column: EJI-55-e70096-s003.xlsx-Supplemental_Table_S2-Unnamed_1
Genes (2143): A2M, AACS, ABCA2, ABCA5, ABCA7, ABCB8, ABHD10, ABHD4, ABR, ABTB3, ACAA1, ACAA2, ACACA, ACAD10, ACAD9, ACAP3, ACAT2, ACLY, ACO1, ACOT8, ACOX1, ACP2, ACP5, ACSL1, ACSL4, ACSS2, ACTB, ACTG1, ACTL10, ACTMAP, ACTR1B, ADA2, ADAM15, ADAM19, ADAMTS6, ADGRG5, ADIPOR2, ADISSP, ADM, ADPRH, ADPRM, AEBP1, AEN, AFAP1, AFDN, AGMAT, AGPAT1, AGPS, AGTPBP1, AHCY, AHCYL2, AHR, AIFM1, AIM2, AIMP2, AIRE, AJUBA, AK5, AKAP7, AKAP9, AKR1A1, AKR1B1, AKT3, ALAS1, ALDH18A1, ALDH1B1, ALG1, ALG3, ALKBH1, AMIGO1, AMIGO2, AMMECR1L, ANAPC16, ANAPC5, ANKLE1, ANKRD11, ANKRD12, ANKRD26, ANKRD31, ANKRD33B, ANKRD36B, ANKRD37, ANKRD49, ANKRD55, ANO10, ANO6, ANP32B, ANPEP, ANXA1, ANXA2, ANXA2R, ANXA4, ANXA5, ANXA6, ANXA7, AP1B1, AP1S1, AP2A2, AP2B1, APOBEC3F, APOBEC3G, APOOL, AQP3, ARAP2, ARAP3, ARF3, ARF5, ARG1, ARHGAP1, ARHGAP30, ARHGAP31, ARHGEF10, ARHGEF39, ARHGEF6, ARID4A, ARID4B, ARID5B, ARL10, ARL16, ARL4D, ARLN, ARMC5, ARMC6, ARMCX2, ARRB2, ARRDC2, ARRDC3, ASAH1, ASB3, ASH1L, ASL, ASNSD1, ASTE1, ATF7IP, ATIC, ATOSA, ATOSB, ATP13A1, ATP1B3, ATP2B1, ATP2B4, ATP2C1, ATP5F1B, ATP5MC3, ATP5PB, ATP6V0A1, ATP6V0D1, ATP6V0E2, ATP6V1A, ATP6V1G1, ATRX, ATXN7, ATXN7L1, ATXN7L2, AURKB, AVPI1, AXL, AZIN1, B3GALNT1, B3GALT2, B3GALT9, B3GAT2, B4GALT4, BACH1, BACH2, BAG2, BAHD1, BANP, BAX, BAZ1A, BBS7, BBX, BCAS2, BCAT2, BCL11A, BCL2, BCL2L1, BCL2L11, BCL3, BCL6, BCOR, BDP1, BID, BIN2, BIRC2, BIRC3, BIRC5, BLMH, BLOC1S3, BLTP1, BLTP2, BLVRB, BMAL1, BMAL2, BMERB1, BMF, BMI1, BMP2K, BNIP3, BNIP3L, BOD1L1, BOLL, BRAF, BRD10, BRD7, BRF2, BRIX1, BRWD1, BTG3, BTLA, BTN2A2, BTN3A1, BTN3A2, BTN3A3, BUB1, BUB3, C10orf88, C11orf21, C11orf58, C12orf57, C15orf40, C19orf12, C1GALT1C1, C1RL, C1orf35, C1orf52, C21orf91, C2orf69, C3orf18, C9orf78, CACNB1, CACNB2, CACYBP, CAD, CAMKK2, CAP1, CAPG, CAPN1, CAPN15, CAPN2, CAPN7, CAPZB, CARD16, CASP7, CASR, CASTOR2, CAT, CBLB, CBY1, CCDC138, CCDC174, CCDC59, CCDC6, CCDC66, CCDC93, CCL20, CCNB2, CCND2, CCNE1, CCNG2, CCNH, CCNT2, CCPG1, CCR4, CCR9, CCT3, CCT5, CCT6A, CD109, CD151, CD200, CD226, CD28, CD33, CD40LG, CD52, CD59, CD63, CD79A, CD79B, CD80, CD82, CD86, CD8B, CDC20, CDC25B, CDC26, CDC37L1, CDC42EP3, CDC42SE2, CDC50B, CDCA5, CDCA7, CDHR3, CDK13, CDK17, CDK2, CDK2AP1, CDK5, CDK5R1, CDK5RAP2, CDK6, CDKN1B, CDKN2AIP, CDKN2B, CDR2, CEACAM1, CEACAM4, CEBPZ, CEMIP2, CENATAC, CENPC, CENPM, CENPV, CEP120, CEP135, CEP19, CEP290, CEP295, CEP350, CEP43, CEP85L, CEP95, CERS2, CERS5, CES4A, CFAP36, CFAP54, CFL1, CHD1, CHD2, CHD6, CHD7, CHD9, CHEK1, CHGB, CHI3L2, CHIC2, CHLSN, CHML, CHMP6, CHN1, CHORDC1, CHP1, CHRAC1, CHRNA6, CIAPIN1, CIB1, CIRBP, CISH, CKS2, CLCN3, CLDN1, CLDN5, CLEC11A, CLEC2B, CLEC2D, CLECL1, CLIC1, CLIP1, CLIP4, CLK1, CLK2, CLK4, CLNK, CLTC, CMKLR1, CMPK2, CMTM6, CMTR2, CNBP, CNDP2, CNN2, CNOT2, CNOT6L, CNTRL, CNTROB, COA7, COIL, COMMD4, COMMD6, COMT, COMTD1, COPG1, COPS2, COQ5, COQ9, CORO1A, CORO1B, CORO1C, CORO7, COX10, COX19, COX5A, COXFA4L2, CPD, CPM, CPNE2, CPNE7, CPPED1, CPSF3, CPSF6, CPT1A, CPT1C, CR2, CREBRF, CREBZF, CREG2, CREM, CRIP2, CRTAP, CRYBG1, CS, CSGALNACT2, CSNK1G1, CSRP1, CSTPP1, CTCF, CTDSPL2, CTNNAL1, CTNS, CTPS1, CTSA, CTSC, CTSH, CTSO, CUEDC2, CUL3, CWC15, CWC22, CWC25, CWF19L2, CX3CR1, CXCR1, CXCR4, CXCR5, CYB561D2, CYB5D2, CYFIP1, CYFIP2, CYP1A1, CYP1B1, CYP51A1, CYP7B1, CYSLTR1, CYSLTR2, CYTIP, DARS2, DBNL, DCAF11, DCAF15, DCAF16, DCAF8, DCBLD1, DCLRE1A, DCP1A, DCPS, DCTN2, DCTN5, DCTN6, DDB1, DDB2, DDIAS, DDIT3, DDX18, DDX24, DDX27, DDX39B, DDX41, DDX42, DDX55, DDX60, DECR2, DEF8, DELE1, DENND10, DENND3, DENND4A, DENND5A, DEPDC7, DERA, DESI1, DGAT2, DGUOK, DHCR24, DHCR7, DHDDS, DHRS1, DHRS3, DHRS4, DHRS4L2, DHTKD1, DHX16, DHX58, DHX9, DIXDC1, DKK3, DLG3, DLGAP4, DLGAP5, DMTF1, DNAI4, DNAJA4, DNAJB1, DNAJB12, DNAJB4, DNAJB6, DNAJC1, DNAJC10, DNAJC11, DNAJC18, DNAJC2, DNAJC27, DNASE1L1, DOCK2, DOK1, DPH6, DPP3, DPP4, DPP9, DPYD, DPYSL2, DRAM1, DRAP1, DUSP10, DUSP11, DUSP12, DUSP14, DUSP16, DUSP2, DUSP23, DUSP6, DYNLT3, DYRK1A, E2F2, E2F3, EBAG9, EBLN2, ECE1, ECPAS, EDA2R, EDAR, EDARADD, EDC3, EEF1AKMT3, EEF2K, EGR1, EGR2, EGR3, EHHADH, EID3, EIF1AD, EIF1AX, EIF2AK2, EIF2AK4, EIF3C, EIF4A2, EIF4EBP2, EIF5, ELAC2, ELF1, ELF2, ELK1, ELOVL1, ELOVL4, ELOVL6, ELP6, EML2, EML4, ENDOV, ENTPD6, EOGT, EPAS1, EPC1, EPC2, EPM2AIP1, EPOP, EPS8L1, EPSTI1, ERAL1, ERBIN, ERCC1, ERCC2, ERCC5, ERCC6L, ERCC8, ERG28, ERICH1, ERMN, ERRFI1, ERV3-1, ESCO1, ESCO2, ESD, ESYT1, ETFA, ETFB, ETFRF1, EVI2A, EVI5, EXO1, EXOC3, EXOSC8, EXOSC9, EXT2, EXTL2, F2R, F8, FAABTP, FAAH2, FADS1, FADS2, FAH, FAHD2B, FAIM, FAM120A, FAM131A, FAM133B, FAM162A, FAM171B, FAM184A, FAM24B, FAM8A1, FANCI, FASN, FBLN7, FBXL13, FBXL3, FBXL8, FBXO34, FBXW4, FBXW5, FBXW7, FBXW8, FCER1G, FCRL3, FDFT1, FDPS, FDXR, FEM1C, FERMT3, FGF9, FGFR1, FGL2, FH, FIG4, FKBP14, FKBP1A, FLII, FLNA, FLOT1, FLVCR2, FNBP1L, FNBP4, FNDC3A, FOSB, FOSL2, FOXN2, FOXO1, FOXO3, FPGS, FSAF1, FSD1L, FUCA1, FURIN, FUT7, FUT8, FYB1, FYN, FZD3, FZD6, G6PC3, G6PD, GABARAPL1, GADD45B, GALNS, GALNT5, GAMT, GANC, GBA1, GBP1, GBP3, GBP5, GCAT, GCC2, GCLM, GCN1, GCNT4, GCSAM, GDE1, GEM, GEMIN2, GET3, GFI1, GGH, GIMAP5, GIN1, GKAP1, GLB1, GLCCI1, GLMP, GLO1, GLRX3, GLUL, GM2A, GMPPA, GNA12, GNA13, GNAS, GNG10, GNG2, GNG8, GNPDA1, GOLGA4, GOLGA8B, GOLIM4, GOLT1B, GORASP1, GOT2, GPAT3, GPATCH2, GPBP1, GPC2, GPCPD1, GPD1L, GPNMB, GPR157, GPR160, GPR174, GPR18, GPR183, GPR63, GPR68, GPRASP1, GPSM3, GPX1, GRAMD4, GRAP2, GRIK1, GRK3, GRK4, GRK5, GRN, GRSF1, GSR, GSTA4, GSTM4, GSTP1, GTPBP10, GTPBP8, GTSF1L, GUCD1, GYG1, GYPC, GZMA, GZMK, H2BC12, H2BC5, H3-3B, H3C6, H4C11, HABP4, HACD1, HACD4, HACL2, HAPLN3, HAVCR1, HAVCR2, HBP1, HDAC1, HDAC2, HDAC3, HDAC6, HECA, HECTD3, HEG1, HELB, HELLS, HELQ, HERC1, HERC3, HERC5, HERC6, HEY1, HIF1A, HILPDA, HIVEP1, HJURP, HK1, HLA-DPB1, HLA-E, HLCS, HMBS, HMGB1, HMGB2, HMGB3, HMGCR, HMGCS1, HMGN2, HMGXB4, HMOX1, HMOX2, HNRNPC, HNRNPDL, HNRNPL, HOOK1, HOPX, HPCAL4, HRH2, HS2ST1, HSBP1L1, HSD17B10, HSD17B4, HSF2, HSP90AA1, HSP90AB1, HSPA1A, HSPA1B, HSPA5, HSPA6, HSPA8, HSPB1, HSPBP1, HSPD1, HSPE1, HSPH1, HTATSF1, HTT, HUWE1, HYAL3, HYLS1, HYPK, IARS1, IARS2, ICA1, ICAM1, ICAM3, ICMT, IDE, IDH1, IDS, IER2, IFI35, IFI44, IFI44L, IFIH1, IFIT1, IFIT2, IFIT3, IFIT5, IFT172, IFT57, IGFBP3, IGFBP4, IGSF3, IGSF8, IKBKE, IKZF3, IKZF5, IL13, IL17RB, IL18R1, IL20RB, IL27RA, IL2RA, IL32, IL4R, IL6ST, IL7R, IMMT, IMPACT, IMPDH1, INF2, ING1, INPP4B, INSIG1, INTS3, INTS6, INVS, IPCEF1, IPO13, IPO5, IQGAP1, IQGAP2, IRAG2, IRF4, IRF5, IRF8, IRS2, ISCU, ISG15, ISG20, ISM1, ISOC2, ITFG1, ITGA3, ITGAL, ITGAM, ITGB1BP1, ITM2A, ITPA, ITPRIPL1, ITSN2, IVNS1ABP, IZUMO4, JADE1, JADE2, JAK3, JAZF1, JCHAIN, JMJD1C, JMY, JOSD1, JOSD2, JPT1, KANSL1, KANSL2, KANTR, KAT2B, KAT6B, KBTBD2, KCNAB2, KCNJ9, KCNK6, KCNN4, KCTD20, KCTD7, KDELR3, KDM1B, KDM3A, KDM6A, KDM6B, KDM7A, KDSR, KEAP1, KHK, KIAA0040, KIAA1328, KIF11, KIF20A, KIF23, KIFAP3, KIN, KLHDC4, KLHL24, KLHL28, KLHL42, KLHL9, KMT2A, KMT2E, KPNA5, KPTN, KRABD4, KRIT1, KRT18, KRTCAP3, KTN1, L3MBTL3, LAMP3, LAP3, LAPTM4B, LASP1, LASP1NB, LDAH, LDHA, LDLR, LDOC1, LEKR1, LEPR, LEPROT, LETM2, LGALS1, LGALS3, LGALS3BP, LGALS9, LGALSL, LIG4, LINC02798, LIPA, LIPT1, LMO7, LMOD3, LONP1, LOXL3, LPCAT4, LPIN1, LPIN2, LPP, LRIG2, LRP8, LRPAP1, LRRC1, LRRC2, LRRC42, LRRC59, LRRC61, LRRC8B, LRRC8C, LRRC8D, LRRN3, LSS, LTBP4, LUC7L, LUC7L3, LY96, LYAR, LYPD3, LYPLA1, LYSMD1, LYSMD2, LYST, LYZ, LZTS2, MAEA, MAGED1, MAGED2, MAGOHB, MAN1C1, MAN2B1, MAN2B2, MANBA, MANEA, MANSC4, MAP3K1, MAP3K20, MAP3K8, MAP4, MAPKAPK3, MARK3, MAT2A, MBD4, MBTPS2, MCCC2, MCOLN1, MCOLN3, MCPH1, MDM4, ME2, MEAF6, MEAK7, MECP2, MED21, MED22, MED24, MED28, MED30, MED6, MED7, MEGF8, MELK, MEOX1, METRNL, METTL14, METTL18, METTL21A, MEX3B, MFGE8, MFSD1, MGAT5, MGP, MIA3, MICA, MICAL1, MICAL2, MICOS10, MID2, MIER1, MIF4GD, MIGA1, MINAR1, MINK1, MISO1, MKLN1, MLH3, MLLT10, MLLT11, MMP28, MMUT, MOB1B, MOB3C, MORC2, MORC3, MORN3, MPDU1, MPG, MPHOSPH10, MPHOSPH8, MPP7, MPRIP, MPST, MPV17, MPV17L2, MPZL3, MRC1, MRC2, MRNIP, MRPL1, MRPL15, MRPL3, MRPL33, MRPL44, MRPL45, MRPL48, MRPL50, MRPL55, MRPS18C, MRPS27, MRPS31, MRPS35, MRPS6, MS4A1, MS4A6A, MSC, MSL1, MSL2, MSMO1, MSRB1, MTAP, MTCH2, MTERF1, MTFP1, MTHFD1, MTHFSD, MTMR1, MTMR14, MTMR2, MTRFR, MTX1, MVD, MVK, MVP, MX1, MX2, MXD4, MXI1, MYB, MYCBP, MYD88, MYH9, MYL6B, MYLIP, MYO18A, MYO1E, MYO1G, MYO5C, MYOM2, MZF1, N4BP1, N4BP2L2, NAA16, NAA80, NABP2, NAGA, NATD1, NAV2, NBPF9, NCAPD2, NCAPH, NCEH1, NCF2, NCF4, NCK1, NCKAP1L, NCLN, NCOA1, NCOA4, NCOR1, NCR3, NDFIP2, NEDD1, NEK3, NEK6, NEK9, NEMF, NF2, NFE2L2, NFIA, NFKBIA, NGDN, NGRN, NHLRC4, NIBAN2, NICOL1, NIN, NIPAL4, NIPBL, NIPSNAP1, NIPSNAP3A, NIT2, NKD1, NKRF, NKTR, NLN, NLRC3, NMB, NOG, NOL6, NOL7, NOP58, NOS3, NOTCH2, NOTCH2NLC, NPAT, NPC1, NPC2, NPDC1, NPHP3, NPLOC4, NQO1, NR1D1, NR2F6, NR3C1, NR3C2, NR4A2, NRIP1, NRM, NSDHL, NSF, NSG1, NT5C2, NT5C3A, NTHL1, NTMT1, NUCB1, NUDC, NUDT11, NUDT14, NUDT16, NUDT5, NUDT6, NUDT8, NXT1, OAS1, OASL, OBI1, OCIAD2, ODF2L, ODR4, OGDH, OGG1, OGN, OMA1, OPN3, ORMDL3, OSBPL3, OSER1, OSM, OTUD1, OTUD3, OTUD7A, OTULIN, OTULINL, OXNAD1, OXSM, P2RY10, P4HA1, PAICS, PAK1, PALM2AKAP2, PANK1, PANX1, PAPOLG, PAPSS1, PARP10, PARP12, PARP3, PARVG, PAXBP1, PBX4, PCCA, PCLAF, PCNP, PCNX1, PCNX2, PCTP, PCYT1A, PCYT2, PDCD6, PDE4B, PDE4D, PDE4DIP, PDE6G, PDGFA, PDGFB, PDHB, PDK2, PDLIM2, PDZD11, PEAK1, PECR, PELI1, PEPD, PER1, PER2, PERP, PEX10, PEX11A, PEX39, PFDN2, PFKFB3, PFKM, PFKP, PGAP6, PGD, PGRMC1, PGRMC2, PHC3, PHETA1, PHETA2, PHF10, PHF12, PHF19, PHF20, PHF3, PHGDH, PHPT1, PI16, PIAS1, PIBF1, PIEZO1, PIGF, PIGL, PIGV, PIGW, PIK3AP1, PIK3CD, PIK3IP1, PIK3R1, PIK3R5, PIM1, PIP4K2B, PIP4K2C, PIR, PITHD1, PITRM1, PKM, PKN2, PLAAT3, PLAAT4, PLAC8, PLAGL2, PLAU, PLCL1, PLD6, PLEKHA8, PLEKHF2, PLEKHO1, PLOD1, PLOD3, PLPP1, PLPP5, PLS3, PLXDC1, PLXNB2, PMAIP1, PMEPA1, PMVK, PNISR, PNN, PNP, PNPLA4, PNPLA6, PNPLA7, PNPO, PNRC2, POFUT1, POGLUT2, POLDIP2, POLH, POLR2B, POMT1, PON2, PPFIA1, PPIF, PPIG, PPIL4, PPM1F, PPM1K, PPM1M, PPP1CA, PPP1R12B, PPP1R2, PPP1R3E, PPP1R3F, PPP2R1A, PPP2R2B, PPP2R5B, PPP2R5D, PPP4R1, PPP4R3A, PRCP, PRDM2, PRDX1, PRDX3, PRDX5, PRF1, PRIM1, PRKAR1B, PRKD3, PRKRIP1, PRMT9, PROB1, PRP4K, PRPF39, PRPSAP1, PRRC2C, PRXL2A, PRXL2B, PSAT1, PSD4, PSKH1, PSMB2, PSMB9, PSMD2, PSME3, PSPH, PTBP2, PTDSS1, PTGDR2, PTGES3, PTGIR, PTK2, PTMA, PTPA, PTPN11, PTPN13, PTPRO, PTTG1IP, PUDP, PXYLP1, PYCARD, PYCR1, PYDC5, PYHIN1, QARS1, QNG1, QSOX1, R3HDM2, RAB11FIP1, RAB11FIP2, RAB1B, RAB20, RAB23, RAB30, RAB31, RAB33A, RAB33B, RAB37, RAB3D, RAB9A, RAB9B, RABGAP1L, RABGGTB, RACGAP1, RAD51B, RAD52, RAI2, RALB, RAP2A, RAPGEF6, RAPH1, RASA2, RASA3, RASGEF1B, RASGRF2, RASGRP1, RASGRP3, RASSF2, RBBP5, RBBP6, RBM25, RBM26, RBM27, RBM34, RBM39, RBM4, RBM5, RBMS3, RBMX2, RBMXL1, RCN1, RCSD1, RDH10, RDX, REEP5, REL, RELCH, RELL1, RELL2, RENBP, RETREG1, RETSAT, RFC1, RFLNB, RFX3, RGP1, RGS10, RGS19, RHBDD2, RHEBL1, RHOH, RHOU, RHOXF1, RIF1, RIGI, RIMKLB, RIOX2, RIPK2, RIPOR1, RITA1, RLF, RNASEL, RNF103, RNF111, RNF113A, RNF135, RNF138, RNF144A, RNF175, RNF38, RNH1, RNMT, RNPC3, ROPN1L, RORA, RORC, RPA3, RPL18A, RPL21, RPL34, RPL36AL, RPL7, RPP25, RPP38, RPS20, RPS27, RPS29, RPS6KA1, RPUSD2, RRM2, RSAD2, RSBN1, RSBN1L, RSF1, RSRC2, RSRP1, RSU1, RTP4, RUNX3, RUVBL1, RYK, S100A11, S100A4, S100Z, SACK1G, SACS, SAE1, SAMD8, SAMD9, SAMHD1, SAMM50, SAMSN1, SAMTOR, SANBR, SAP30BP, SARAF, SASH3, SASS6, SAV1, SBDS, SCAF11, SCAPER, SCCPDH, SCD, SCML1, SCML4, SCPEP1, SCRN2, SDCBP, SEC14L1, SEC16A, SEC24C, SEC61A1, SEC61A2, SECISBP2, SECISBP2L, SEH1L, SELENOK, SELENOM, SELPLG, SENP7, SEPTIN1, SEPTIN10, SERINC1, SERINC2, SERPINB9, SERTAD2, SESN1, SESN2, SETD2, SETDB2, SFMBT2, SGK3, SGTB, SH2B3, SH3BP2, SH3BP5, SH3RF3, SHCBP1, SHISA2, SHLD2, SHLD3, SHMT1, SHPRH, SIAE, SIDT1, SIGMAR1, SIRAL2, SIRT1, SIRT2, SKIL, SLBP, SLC12A7, SLC15A4, SLC16A1, SLC16A14, SLC1A4, SLC1A5, SLC23A2, SLC25A15, SLC25A20, SLC25A23, SLC25A24, SLC25A3, SLC25A39, SLC25A43, SLC25A44, SLC25A46, SLC25A5, SLC25A53, SLC26A6, SLC27A4, SLC2A3, SLC33A2, SLC35A4, SLC35B2, SLC35B4, SLC35C1, SLC35G1, SLC36A1, SLC38A10, SLC38A12, SLC38A5, SLC38A7, SLC38A9, SLC39A10, SLC39A14, SLC39A4, SLC3A2, SLC40A1, SLC43A3, SLC46A3, SLC4A11, SLC5A5, SLC5A6, SLC66A1, SLC66A3, SLC68A1, SLC6A6, SLC7A1, SLC7A6OS, SLC8A1, SLC9A9, SLC9B2, SLF1, SLFN11, SMAGP, SMAP2, SMC3, SMC5, SMCHD1, SMCO4, SMIM15, SMIM26, SMOX, SMUG1, SMURF2, SMYD2, SNAPC2, SNED1, SNRNP27, SNRPA1, SNX10, SNX18, SNX29, SNX8, SNX9, SOCS2, SORD, SOS1, SP100, SP140, SP140L, SPATA20, SPATA6L, SPEF2, SPICE1, SPIN3, SPINT2, SPIRE2, SPN, SPON1, SPON2, SPRING1, SPRY1, SPTLC2, SPX, SQLE, SRD5A1, SREBF2, SREK1, SRGN, SRPK1, SRR, SRRM1, SRSF11, SRSF4, SRSF7, SSTR3, SSX2IP, ST3GAL5, ST6GALNAC3, ST8SIA4, STAG2, STAM, STAP2, STARD4, STAT5B, STIM1, STIM2, STING1, STK10, STK16, STK17A, STMN1, STN1, STOML2, STON1, STRADB, STRIP2, STS, STT3A, STX3, STXBP1, SUCLA2, SULT1B1, SUPT20H, SUZ12, SV2A, SVIP, SYF2, SYNJ2, SYS1, SYT4, SYTL3, SZRD1, TAB1, TADA3, TAF1A, TAF1B, TAF1D, TAF3, TAF4, TAF7, TAFA1, TAFA2, TALDO1, TBC1D22B, TBC1D8B, TBCB, TBL1X, TBPL1, TBX19, TBXA2R, TC2N, TCAF2, TCAIM, TCF7L2, TCP11L1, TCTN1, TECR, TENT4B, TENT5A, TERF2, TEX264, TFDP1, TFRC, TGFBR2, TGIF1, THAP3, THAP5, THAP6, THBS1, THEMIS2, THOC1, THOC6, TIFA, TIGD1, TIGD7, TIGIT, TIMD4, TIMP1, TINF2, TIPE2, TK1, TKT, TLK2, TLR5, TM2D3, TM7SF2, TM9SF2, TMA7, TMC8, TMCC3, TMED3, TMEM140, TMEM14A, TMEM14C, TMEM164, TMEM169, TMEM170A, TMEM220, TMEM254, TMEM276, TMEM38A, TMEM38B, TMEM39B, TMEM53, TMEM63B, TMEM64, TMEM71, TMEM97, TMF1, TMT1A, TNF, TNFAIP3, TNFRSF10B, TNFRSF11A, TNFRSF13C, TNFRSF1B, TNFRSF4, TNFRSF8, TNFSF12, TNFSF4, TNIK, TOMM40L, TOP2A, TOP2B, TOPORS, TOR3A, TP53, TP53I11, TPCN2, TPM4, TPP2, TPRG1, TPRG1L, TPST1, TPX2, TRABD2A, TRAF6, TRAF7, TRAK2, TRAM2, TRANK1, TRAPPC1, TRAPPC2, TRAPPC2B, TRAPPC6A, TRAT1, TRDMT1, TREML2, TRIB1, TRIB2, TRIB3, TRIM22, TRIM23, TRIM35, TRIM46, TRIM47, TRIM52, TRIP11, TRIP6, TRMT10A, TRMT10B, TRMT10C, TRMU, TRPC4AP, TRPV2, TSC22D1, TSC22D3, TSG101, TSHR, TSLIG3B, TSPAN17, TSPAN18, TSPAN32, TSPO, TSPYL1, TSPYL2, TSPYL5, TSR2, TST, TTC13, TTC19, TTC21B, TTC31, TTC33, TTC39B, TTL, TTLL12, TTYH3, TUBA1C, TUBB4A, TUBD1, TUBE1, TUBG1, TULP3, TUT4, TWF2, TWSG1, TXLNA, TXN, TXNL4B, TXNRD1, TZMP1, UBA1, UBA7, UBAC2, UBAP2L, UBASH3B, UBE2B, UBE2F, UBE2H, UBE2Z, UBL4A, UBL7, UCK2, UCP2, UEVLD, UFSP2, UHRF2, ULK3, ULK4, UMAD1, UNC45A, UPF1, UPF2, UPF3B, UROD, UROS, USB1, USP15, USP18, USP25, USP3, USP46, USP5, USP53, USPL1, UTP23, VAMP2, VAMP3, VANGL1, VAPA, VARS1, VAV1, VAV3, VCL, VCP, VCPKMT, VDAC1, VKORC1L1, VPS25, VPS33A, VPS35L, VPS41, VPS54, VSIG10, VWA5A, WARS1, WASHC5, WBP11, WDPCP, WDR11, WDR13, WDR27, WDR33, WDR41, WDR77, WDR81, WDR89, WHAMM, WIPI1, WTAP, WWP1, WWTR1, XKRX, XPA, XPNPEP1, XPO5, XPR1, XRN2, YAE1, YARS1, YIF1B, YME1L1, YPEL2, YPEL4, YTHDC1, YWHAG, ZAP70, ZBED11, ZBED8L, ZBP1, ZBTB10, ZBTB20, ZBTB21, ZBTB49, ZBTB7B, ZC3H12D, ZC3H18, ZC3H6, ZC3H7A, ZC3H8, ZC3HAV1, ZCCHC18, ZCCHC7, ZCCHC8, ZDHHC16, ZDHHC21, ZEB1, ZFAND2A, ZFP36L1, ZFP82, ZFYVE21, ZG16B, ZHX2, ZMAT1, ZMAT3, ZMIZ1, ZMYM1, ZMYM2, ZMYM5, ZNF107, ZNF136, ZNF138, ZNF14, ZNF160, ZNF184, ZNF211, ZNF222, ZNF224, ZNF226, ZNF227, ZNF23, ZNF230, ZNF24, ZNF25, ZNF253, ZNF26, ZNF267, ZNF273, ZNF280C, ZNF292, ZNF320, ZNF331, ZNF333, ZNF345, ZNF350, ZNF354B, ZNF365, ZNF383, ZNF394, ZNF395, ZNF415, ZNF420, ZNF430, ZNF431, ZNF433, ZNF44, ZNF441, ZNF442, ZNF461, ZNF483, ZNF493, ZNF506, ZNF519, ZNF525, ZNF527, ZNF529, ZNF532, ZNF550, ZNF551, ZNF558, ZNF563, ZNF564, ZNF566, ZNF568, ZNF571, ZNF585A, ZNF586, ZNF597, ZNF599, ZNF615, ZNF626, ZNF627, ZNF638, ZNF639, ZNF644, ZNF654, ZNF675, ZNF681, ZNF70, ZNF701, ZNF721, ZNF737, ZNF75A, ZNF766, ZNF773, ZNF814, ZNF829, ZNF830, ZNF831, ZNF84, ZNF845, ZNF875, ZNHIT3, ZRANB2, ZSCAN12, ZSCAN16, ZSCAN18, ZXDB
